Paper: PMC5692555 (part 2 of 3)
Source: Rummagene, which extracts columns of genes from supplementary tables. Genes are given as human symbols even where the study used another organism, and not in the table's order.

Column: pnas.1708341114.sd01.xlsx-01_APA_vs_SSEA-5-symbol
Caption: the APA+, APA−, and SSEA-5+ cell populations using Affymetrix oligonucleotide microarrays (Fig. S2B and **Dataset S1**)
Genes (1422): AADAT, AASS, ABCD3, ABCG2, ACADL, ACADSB, ACBD7, ACKR3, ACOXL, ACP3, ACSF2, ACSL1, ACSL4, ACSS2, ACTA1, ACTN3, ADAM12, ADAM22, ADAM23, ADAM28, ADAM9, ADAMTS18, ADAMTS19, ADAMTS3, ADAMTS6, ADAMTS9, ADAMTSL4, ADAT2, ADCY1, ADCY10, ADCY2, ADCYAP1R1, ADD2, ADGRG1, ADGRG2, ADGRG6, ADGRL1, ADGRL2, ADGRV1, ADHFE1, ADRA1B, AFAP1L2, AFF2, AGMAT, AGPAT5, AHNAK, AIF1, AIF1L, AJAP1, AK4, AKT3, AKTIP, ALAD, ALCAM, ALDH1B1, ALDH1L2, ALDH3A2, ALDOC, ALPL, AMOT, AMOTL1, ANK2, ANKMY2, ANKRD1, ANKRD13B, ANKS1A, ANO6, ANOS1, ANXA3, ANXA4, ANXA9, AP1S1, APOO, ARAP3, ARF6, ARFGEF2, ARFGEF3, ARHGAP10, ARHGAP18, ARHGAP24, ARHGAP28, ARHGAP29, ARHGAP31, ARHGAP32, ARHGAP42, ARHGAP6, ARHGEF6, ARID3A, ARID5B, ARK2C, ARL15, ARL4C, ARMH4, ARRB2, ARRDC3, ARSD, ARSG, ARSL, ART5, ASAP1, ASXL1, ATCAY, ATG7, ATP10D, ATP11B, ATP12A, ATP1A2, ATP1A3, ATP1A4, ATP1B2, ATP2B1, ATP2B4, ATP6V0A4, ATP6V0D2, ATP6V1C2, ATP6V1H, ATP7B, ATP8A1, ATP8A2, ATP8B1, B3GALT1, B3GALT5, B4GALT1, B4GALT6, BACE1, BAG3, BAMBI, BARX2, BCAT1, BCL2, BCL2L11, BCL6, BCOR, BEND3, BEND4, BEX1, BEX5, BHLHE40, BLVRA, BMAL2, BMF, BMP4, BMPR2, BNC1, BNIPL, BOC, BRINP1, BRIP1, BST2, BTG2, BTK, BUB1, BZW2, C1orf105, C1orf115, C1orf94, C2orf92, C4orf51, CA14, CA2, CA5B, CAB39L, CABYR, CACHD1, CACNA2D2, CACNG4, CACNG7, CAD, CADM2, CALB1, CALCOCO1, CAMK1D, CAMK1G, CAMK2D, CAMK2N1, CAMKV, CAPN2, CAPN6, CASQ1, CAV1, CAVIN3, CBLB, CCBE1, CCDC112, CCDC122, CCDC126, CCDC136, CCDC138, CCDC141, CCDC152, CCDC177, CCDC186, CCDC191, CCDC69, CCDC88A, CCKBR, CCL2, CCL26, CCND1, CCNDBP1, CCNG2, CCR7, CCSER1, CD109, CD200, CD274, CD320, CD47, CD99, CDA, CDC25A, CDC50A, CDC6, CDC7, CDCA7, CDCA7L, CDH1, CDH10, CDH11, CDH2, CDH20, CDON, CEBPA, CEBPZ, CECR2, CELF2, CENPU, CENPV, CER1, CFAP95, CGN, CHAC2, CHAF1A, CHD3, CHEK2, CHN2, CHRDL1, CHRNA5, CHST1, CHST15, CHST4, CHST6, CHST9, CILK1, CIMAP3, CITED2, CLCN5, CLDN1, CLDN10, CLDN4, CLGN, CLIC5, CLIP1, CLMP, CLN3, CLN5, CLSPN, CLSTN2, CLU, CLYBL, CNKSR2, CNMD, CNTN1, CNTN4, COG6, COL12A1, COL25A1, COL4A5, COL4A6, COL6A6, COLEC12, COMMD8, COQ3, CPEB4, CPNE7, CPT1A, CPXM1, CR2, CRABP1, CRABP2, CREB3L2, CREBRF, CREG1, CRH, CRIM1, CRPPA, CRTC3, CRYBA1, CRYGB, CRYL1, CSAD, CSF1R, CSF2RA, CTSL, CTSO, CTSV, CTTNBP2, CXCL14, CXCL5, CYB561D2, CYFIP2, CYP11A1, CYP1B1, CYP2S1, CYP2U1, CYRIA, CYSLTR2, CYTL1, CYYR1, DAB1, DACT1, DAG1, DBI, DCAF6, DCLK1, DDAH1, DDB2, DENND4A, DENND4C, DEPDC1B, DERA, DHX33, DIAPH2, DIO3, DIP2B, DIRAS1, DLC1, DLGAP4, DLGAP5, DLL1, DLX3, DLX5, DLX6, DMD, DNAH11, DNAJB5, DNAJC1, DNAJC15, DNAJC6, DNMBP, DNMT3B, DNMT3L, DOCK11, DOCK2, DOCK9, DOK4, DOK5, DOK6, DOP1B, DPPA4, DPYSL2, DPYSL3, DSC2, DSCC1, DSP, DTD1, DTL, DTWD2, DTX4, DUSP16, DUSP5, EBF2, EBPL, ECSCR, EDEM2, EDN1, EDNRB, EFHD1, EFNA1, EFNB2, EGFR, EGR1, EHBP1, EIF2AK4, EIF4E3, EIF4EBP1, ELAVL2, ELF1, ELF2, ELF4, ELMO1, EMILIN2, EMP3, ENC1, ENDOD1, ENG, ENPEP, ENPP2, ENPP6, ENTPD4, EPAS1, EPB41L3, EPB41L4A, EPHB1, EPHB3, EPSTI1, ERMP1, ERP27, ERRFI1, ERV3-1, ESYT2, ETS1, ETS2, ETV1, ETV4, ETV5, EXO1, EXOSC5, EXPH5, EYA1, EYA2, F11R, FAM110B, FAM111B, FAM124A, FAM171B, FAM184A, FAM20A, FAM216A, FAM229B, FAM43A, FAM76A, FANCL, FANK1, FAT4, FAXC, FAXDC2, FBLN1, FBN2, FBXO8, FCHO2, FDX1, FER, FERMT1, FEZ1, FEZF1, FFAR4, FGD4, FGF10, FGF16, FGF19, FGF2, FGFBP3, FIGN, FLRT3, FLT1, FLVCR1, FMR1, FN1, FNDC10, FNIP2, FOS, FOXB1, FOXD3, FOXD4L6, FOXI1, FOXI3, FOXJ2, FOXO4, FREM1, FREM2, FRMD4B, FRMD5, FRRS1, FST, FURIN, FUT4, FUT8, FYB1, FZD6, FZD7, GAB2, GABRA3, GABRP, GABRQ, GADD45A, GADD45B, GAL, GALNT11, GALNT3, GALNT6, GALR2, GALT, GAP43, GAREM1, GARIN1B, GART, GAS1, GAS7, GATA2, GATA3, GCLM, GCM1, GDAP1, GDF3, GDPD2, GEM, GFPT2, GINS1, GINS2, GJC3, GJD2, GLA, GLB1L3, GLI1, GLI2, GLT8D2, GLUD2, GM2A, GMNN, GNAL, GNG3, GNG4, GNPNAT1, GNPTAB, GPC4, GPM6B, GPR176, GPR27, GPR3, GPR39, GPR50, GPR63, GPR78, GPR87, GPRASP3, GPRC5A, GPRC5B, GPRIN3, GRAMD2B, GRB14, GREB1L, GRHL1, GRHL2, GRHL3, GRIA3, GRID2, GRPR, GSTA4, GSTK1, GSTM3, GSTO1, GUCY1A1, H1-1, H2AC14, H2BC14, H3C13, H4C4, HACD1, HAND1, HAPLN1, HAPLN3, HAS2, HBQ1, HCAR2, HDHD3, HDIP1, HELLS, HERC1, HERPUD1, HES3, HESX1, HEY1, HGSNAT, HHLA1, HIC2, HID1, HIP1, HIPK3, HLA-DRB1, HLA-DRB3, HLA-DRB4, HLA-DRB5, HLTF, HMOX1, HNMT, HNRNPU, HOMER2, HOXB2, HOXB3, HOXC13, HPGD, HPRT1, HS3ST5, HSD11B2, HSD17B11, HSD17B14, HSPB1, HSPB8, HTR1D, HTR1E, HUNK, HYCC1, HYCC2, ID1, ID2, ID4, IDO1, IFI6, IFITM1, IFITM2, IGDCC3, IGFBP3, IGFBP7, IGFBPL1, IGSF1, IGSF21, IGSF3, IGSF8, IKZF2, IL17RC, IL17RE, IL1R1, IL6, IL6ST, INHA, IRF2BP2, IRS1, IRS4, ISL1, ITFG1, ITGA6, ITGA9, ITGAV, ITM2A, ITPRID1, ITPRID2, ITSN2, IVNS1ABP, JADE1, JADE3, JAKMIP2, JAM3, JARID2, JCAD, JMJD1C, JPH1, JUN, JUP, KALRN, KANK1, KANK4, KAT2B, KAT6B, KCNA4, KCND2, KCNG3, KCNJ13, KCNK12, KCNT2, KCTD12, KCTD18, KDM6B, KDM7A, KDR, KHDRBS3, KIAA0040, KIAA1217, KIF11, KIF15, KIF16B, KIF1A, KIF21A, KIF5A, KIF5C, KIFAP3, KIZ, KLF6, KLF8, KLHL24, KLHL3, KLHL4, KLK6, KLKB1, KNOP1, KRT16, KRT18, KRT19, KRT222, KRT23, KRT7, KRT80, KRTAP21-1, LAMA1, LAMB1, LAMP2, LARGE2, LCK, LCP1, LEF1, LEFTY1, LGALS3, LHFPL6, LIFR, LIMA1, LIN37, LIN7A, LIX1L, LMBRD1, LMBRD2, LMO7, LNP1, LOXL3, LPAR3, LPAR4, LPCAT2, LPGAT1, LRAT, LRATD2, LRCH1, LRIG1, LRP1, LRP2, LRP2BP, LRP8, LRRC1, LRRC2, LRRC32, LRRC34, LRRC63, LRRN1, LUM, LURAP1L, LY6E, LY6K, LYAR, LYN, LYPD1, LYPD6, LYPD6B, MAB21L3, MACF1, MACIR, MAD2L1, MAFB, MAGEB17, MAGED1, MAGI2, MAGI3, MAMDC2, MAN1A1, MANBA, MANEA, MAP2, MAP2K6, MAP3K1, MAP3K8, MAP7D3, MAPRE2, MARK1, MBNL2, MBNL3, MCHR1, MCM4, MCM6, MDN1, MED12, MED12L, MED13L, MEGF10, MEIS1, MEIS2, MERTK, MESD, METRNL, MFAP3L, MFAP5, MFGE8, MFSD2A, MGAT4C, MID1, MINAR1, MLKL, MME, MMP24OS, MMP28, MNS1, MORC4, MOSPD1, MOSPD2, MPC2, MPP1, MPZL1, MRAP2, MSH6, MT1G, MT1X, MTARC2, MTHFD1, MTHFD2, MTMR10, MTSS2, MTUS2, MUC15, MXRA5, MXRA8, MYADM, MYB, MYBBP1A, MYCT1, MYEF2, MYO1E, MYO5B, MYOCD, MYOF, NABP1, NALF2, NANOG, NANOGP8, NAP1L2, NAP1L3, NAV1, NBEA, NBEAL1, NBPF20, NCAPG2, NCAPH, NCOA3, NDC80, NDRG1, NDRG2, NDUFAF2, NEFL, NEIL3, NELL2, NET1, NETO1, NF1, NFIL3, NFKBIA, NHERF1, NHSL1, NID1, NINL, NKAIN1, NLN, NMNAT2, NMRK2, NMU, NNT, NOC3L, NODAL, NOL11, NOLC1, NPM3, NPNT, NPTX1, NPY1R, NQO2, NR2F2, NRIP1, NRIP3, NRK, NRP1, NRXN1, NTF4, NTHL1, NUAK1, NUAK2, NUDT10, NUDT15, NUDT4, NUDT6, NUP35, NXPE3, OC90, OIP5, OLFM1, OLFM2, OLFML3, OPHN1, OPN3, OPTN, ORC1, OSBPL9, OSTF1, OTX2, P2RY1, P2RY13, P2RY2, P2RY6, P3H2, PAK1, PAK1IP1, PALLD, PALS1, PAPPA2, PAPSS2, PAQR5, PAQR8, PARD6B, PARP8, PARVA, PATJ, PCLO, PCNA, PCNX2, PCNX4, PCYT1B, PDE10A, PDE6G, PDK3, PDK4, PDLIM3, PDZD2, PDZD4, PEF1, PEG10, PF4, PGAM2, PGCKA1, PGM2L1, PHC1, PI4KA, PIAS3, PIEZO2, PIK3R1, PIM2, PIMREG, PIP4K2A, PIPOX, PKDCC, PKP2, PLA2G2A, PLA2G7, PLAAT1, PLCB4, PLCE1, PLCH1, PLEKHA6, PLEKHF2, PLEKHH2, PLIN2, PLOD2, PLPP1, PLPP2, PLPP3, PLXDC2, PLXNA2, PMAIP1, PMP22, POGLUT3, POLR3G, POLR3K, POSTN, PPARG, PPARGC1A, PPAT, PPFIBP2, PPIL1, PPM1E, PPM1L, PPP1R1A, PPP2R2B, PPP3CC, PPP4R4, PRDM14, PRELID3A, PREX2, PRICKLE1, PRICKLE2, PRIM1, PRKCH, PRKCQ, PRKD1, PRKX, PRLR, PROK2, PRPS1, PRR36, PRRG4, PRSS12, PRTG, PSAT1, PSIP1, PSTPIP2, PTBP2, PTCH1, PTCHD1, PTGIS, PTN, PTPRG, PTPRM, PTPRS, PTPRZ1, PTS, PURG, PUS7, PVALB, PXDC1, PXN, PYGL, PYGO1, QPRT, QRFPR, RAB11FIP1, RAB25, RAB31, RAB38, RAB39A, RABGAP1L, RAD54L, RADX, RAMP2, RAP2C, RAPGEF1, RAPGEF5, RARB, RARRES2, RASGEF1B, RASGRP1, RASSF10, RASSF9, RBBP8, RBMS1, RBP1, RBP4, RBP7, RCC2, RCL1, RCOR1, RCOR2, RECK, RELL1, REV3L, RFLNB, RGL1, RGL2, RGS10, RGS16, RHOB, RHOBTB2, RHOBTB3, RIN2, RIPOR2, RND2, RND3, RNF125, RNF138, RNF149, RNF152, RNF157, RNF217, RNF43, RNFT1, ROR1, RPF2, RPL22L1, RPP25, RPRML, RPS18, RPS6KA3, RRAGD, RRAS2, RREB1, RRP15, RRP1B, RTKN2, RTL5, RTN2, RUBCNL, RUVBL1, RYBP, RYR2, S100A10, SACK1B, SACS, SALL1, SALL2, SAMHD1, SAP30L, SASH1, SAT1, SATB1, SBSPON, SC5D, SCCPDH, SCG5, SCML2, SCN8A, SCPEP1, SCUBE3, SDC1, SDK1, SECISBP2L, SELENOP, SEMA3A, SEMA3C, SEMA3D, SEMA3E, SEMA6A, SEMA6B, SEMA6D, SEPHS1, SEPTIN3, SEPTIN8, SERINC5, SERPINB9, SERPINF1, SERTAD2, SESN3, SETBP1, SETD7, SFMBT2, SFRP2, SGCB, SGCG, SGK2, SGPP1, SH2D4A, SH3BP5, SH3KBP1, SHB, SHD, SHFL, SHISAL2B, SIRAL2, SIRT1, SKA3, SKAP2, SLC11A2, SLC12A2, SLC13A4, SLC15A1, SLC16A4, SLC16A6, SLC18A2, SLC1A3, SLC1A5, SLC22A23, SLC22A5, SLC24A2, SLC25A21, SLC2A1, SLC2A3, SLC35D1, SLC35D2, SLC39A11, SLC3A2, SLC40A1, SLC43A1, SLC44A2, SLC47A1, SLC4A8, SLC5A6, SLC60A2, SLC6A15, SLC7A1, SLC7A2, SLC7A4, SLC7A5, SLC7A8, SLC8A1, SLCO2A1, SLCO3A1, SLF1, SLFN5, SLIT3, SLK, SMAD6, SMAGP, SMARCA2, SMIM3, SMPD1, SMPDL3A, SMPDL3B, SMPX, SMYD2, SNAI2, SNTB1, SNTG2, SNX13, SNX2, SNX25, SOCS3, SORBS1, SORBS2, SORD, SOWAHB, SOWAHC, SOX2, SOX9, SP4, SPARCL1, SPC25, SPIN4, SPINT1, SPINT2, SPMIP4, SPNS2, SPOPL, SPPL2A, SPRY1, SPSB4, SRPX, ST3GAL1, ST6GAL1, ST6GAL2, ST8SIA3, STAP2, STARD4, STARD9, STAT6, STC1, STEAP2, STEAP4, STK33, STOM, STON2, STS, STX1B, STXBP1, SUCO, SVEP1, SVIL, SYDE2, SYN3, SYT14, SYT2, SYT6, SYT7, TACC1, TACC2, TAGLN2, TANC1, TANC2, TARS1, TBC1D1, TBC1D4, TBC1D9, TBX3, TCEAL2, TCEAL7, TCF15, TCF4, TCF7L1, TCF7L2, TCIM, TEAD1, TEAD3, TEK, TERF1, TESC, TESK2, TET2, TEX15, TFAP2A, TFAP2B, TFAP2C, TFPI, TGFB2, TGM1, THBS2, THBS4, THEMIS2, THRB, THSD7A, THY1, TICRR, TIMP4, TINAGL1, TLCD2, TLE3, TLE4, TM4SF18, TMC5, TMCC3, TMEM131L, TMEM132B, TMEM132D, TMEM139, TMEM150C, TMEM154, TMEM158, TMEM171, TMEM229A, TMEM45A, TMEM51, TMEM54, TMEM87B, TMEM98, TMOD2, TMPRSS11E, TMPRSS13, TMT1B, TMTC2, TNC, TNFAIP3, TNFAIP8, TNFRSF19, TNFSF15, TNMD, TNRC6A, TNS3, TOM1L2, TOX, TOX3, TP53, TP53BP2, TP53INP1, TP63, TPD52L1, TPM1, TPTE2, TRIL, TRIM17, TRIM2, TRIM21, TRIM22, TRIM38, TRIM55, TRIML2, TRIP13, TRPC4, TRPM4, TRPM7, TRPV6, TSC22D2, TSPAN13, TSPAN14, TSPAN2, TTC39C, TTC7B, TTF2, TTLL7, TUBB4A, TUFT1, TUNAR, TUT7, TXLNG, TXNIP, UBALD2, UBASH3B, UBE2J1, UBE2L6, UBE2S, UBL3, UCHL1, UFL1, UGT8, UNC13A, UNC13C, UNC5C, UNC5D, UPK1A, UPK2, USP25, USP43, USP44, UTP20, VAMP5, VAMP7, VAMP8, VASH2, VAT1L, VCAN, VENTX, VGLL1, VIM, VIPR1, VIPR2, VIT, VMAC, VRTN, VSIG2, VTCN1, WASF3, WASL, WBP1L, WDHD1, WDR35, WDR44, WIPF1, WIPI1, WLS, WNK2, WNK3, WNT4, WWC3, WWTR1, XAGE2, XRN1, YAP1, YARS1, YPEL2, YPEL5, ZBTB10, ZBTB3, ZC3H12C, ZCCHC2, ZDHHC22, ZFHX3, ZFP36, ZFP36L1, ZIC2, ZIC3, ZIC5, ZMAT4, ZNF117, ZNF124, ZNF280B, ZNF280C, ZNF398, ZNF436, ZNF440, ZNF483, ZNF518B, ZNF552, ZNF589, ZNF611, ZNF649, ZNF703, ZNF730, ZNF732, ZNF750, ZNF770, ZNF800, ZNF823, ZNF83, ZNF878, ZSCAN10, ZYG11A

Column: pnas.1708341114.sd01.xlsx-02_APA_vs_APA--symbol
Caption: the APA+, APA−, and SSEA-5+ cell populations using Affymetrix oligonucleotide microarrays (Fig. S2B and **Dataset S1**)
Genes (394): A2ML1, ABCG2, ACKR3, ACP3, ACSL1, ADAM23, ADAMTS18, ADAMTS9, ADCY10, ADGRG6, ADHFE1, ADRA1B, AFAP1L2, AHNAK, ALDH3A2, AMOT, ANKMY2, ANKS1A, ANOS1, ANXA4, ARHGAP24, ARHGAP28, ARHGAP29, ARHGAP31, ARHGAP6, ARL4C, ART5, ATP1A4, ATP1B2, ATP2B1, ATP6V1C2, B4GALT1, BCKDHB, BCL2, BCL2L11, BCL6, BEND4, BNC1, BOC, BST2, BTK, BZW2, C1orf105, C1orf115, C1orf21, C3orf52, CA14, CA2, CA5B, CACHD1, CACNA2D2, CACNG7, CALB1, CAPN6, CASQ1, CCBE1, CCKBR, CCL2, CCL26, CCNG2, CCR7, CD200, CDA, CDCA7L, CDH10, CDH2, CDH20, CDH6, CDON, CENPV, CFAP95, CHN2, CHRNA5, CHST6, CHST9, CLDN1, CLMP, CNMD, CNTN4, COL14A1, COL25A1, CPEB4, CRH, CSF1R, CSF2RA, CTSL, CYRIA, CYSLTR2, DCAF6, DCLK1, DENND4C, DIO3, DNAJC6, DOK4, DOK5, DOP1B, DPPA4, DSEL, DTWD2, DTX4, DUSP5, DUSP6, EDNRB, EEIG2, EFNA5, EGFR, EHBP1, ELF4, ELMO1, EMILIN2, ENC1, ENDOD1, ENG, ENPEP, ENTPD4, EOMES, EPAS1, EPB41L3, ETS1, EXPH5, FAM76A, FEZ1, FGF2, FLT1, FNIP2, FOXI1, FST, FYB1, FZD7, GAB2, GABRP, GABRQ, GAL, GATA6, GCLM, GCM1, GDF3, GEM, GFPT2, GJA5, GLA, GLB1L3, GLDN, GLIS3, GPR78, GPRC5B, GRHL1, GRID2, GRPR, GSTM3, HAND1, HELLS, HERC1, HERPUD1, HEY1, HLA-DRB5, HMOX1, HOXB2, HSD17B11, HTR1E, IFI6, IFITM1, IGFBP3, IGFBP7, IGSF3, IL1R1, IRS1, IRS4, ITGA6, JADE3, JAKMIP2, JUN, JUP, KALRN, KANK4, KAT2B, KCNG3, KCNT2, KCTD12, KDR, KIAA1217, KIF16B, KIF5C, KLHL4, KLK6, KLKB1, KRT16, KRTAP21-1, LAMA1, LAMB1, LCP1, LGALS3, LHFPL6, LIMA1, LMBRD1, LPCAT2, LRP8, LRRC32, LUM, LURAP1L, LY6K, LYPD6, LYPD6B, MACIR, MAGEB17, MAML2, MANBA, MAP1LC3C, MAP2, MAP2K6, MARK1, MBNL2, MCHR1, MEIS1, MET, MFAP3L, MFAP5, MID1, MORC4, MPC2, MPZL1, MT1X, MTARC2, MTSS2, MTUS2, MXRA5, MYOF, NABP1, NANOG, NAP1L2, NAP1L3, NAV1, NET1, NETO1, NFIL3, NMU, NODAL, NPBWR1, NPNT, NR2F2, NRK, NRP1, NUAK1, OC90, OPHN1, OPTN, OTX2, P2RY6, PALLD, PAPPA2, PAPSS2, PAQR8, PARVA, PCLO, PCNX4, PDK4, PDZD2, PEG10, PGCKA1, PGM1, PIM2, PIP4K2A, PLA2G2A, PLCH1, PLIN2, PLPP3, PMAIP1, PMP22, POLR3G, PRDM1, PRDM14, PRICKLE2, PRKCA, PRKCH, PRLR, PROCR, PRRG4, PRSS12, PSAT1, PSIP1, PSTPIP2, PTN, PTPRM, PTPRZ1, PTS, PXDC1, PYGL, RAB31, RADX, RAMP2, RAPGEF1, RASGRP1, RBP4, RFX3, RGL1, RGS16, RIN2, RIPOR2, RNF152, RTL5, SACK1B, SALL1, SALL2, SAMD4A, SBSPON, SCUBE3, SDK1, SEMA3C, SEPHS1, SEPTIN8, SERINC5, SESN3, SETBP1, SFRP1, SFRP2, SGPP1, SH3BP5, SHD, SHISAL2B, SLC11A2, SLC12A2, SLC13A4, SLC15A1, SLC16A10, SLC16A4, SLC16A6, SLC22A23, SLC22A5, SLC2A1, SLC35F1, SLC40A1, SLC7A2, SLC8A1, SLCO2A1, SLCO4C1, SMARCA2, SMIM10L2A, SMPX, SOCS3, SORBS1, SORD, SOX2, SPARCL1, ST6GAL1, STARD9, STON2, STS, SUCO, SVEP1, SYT6, TACC1, TANC1, TANC2, TBC1D9, TBX3, TCIM, TFPI, TGFB2, THRB, TINAGL1, TMEM150C, TMEM51, TMOD2, TMT1A, TMTC2, TNFAIP8, TP63, TRIL, TRIM55, TRPC4, TRPM7, TSPAN13, TUNAR, UBASH3B, UGT8, UNC5C, UPK1A, UPP1, VAMP7, VASH2, VAT1L, VGLL1, VIPR1, VIPR2, VTCN1, WIPF1, WNT4, WNT8A, XAGE2, ZIC2, ZIC3, ZMAT4, ZNF280C, ZNF483

Column: pnas.1708341114.sd01.xlsx-03_APA-_vs_SSEA-5-symbol
Caption: the APA+, APA−, and SSEA-5+ cell populations using Affymetrix oligonucleotide microarrays (Fig. S2B and **Dataset S1**)
Genes (518): AASS, ABCG2, ACADL, ACKR3, ACOXL, ACP3, ACSL4, ADAM22, ADAM23, ADAMTS18, ADAMTS19, ADAMTS9, ADD2, ADGRG1, ADGRG2, ADGRV1, AFAP1L2, AFF2, AHNAK, AIF1, AJAP1, ALCAM, ALDH1B1, ALDH1L2, AMER2, AMOT, AMOTL1, ANGPT1, ANOS1, ANXA3, ANXA9, APLNR, ARHGAP10, ARHGAP18, ARHGAP24, ARHGAP29, ARL4C, ARRDC3, ATP10D, ATP12A, ATP1A3, ATP2B1, ATP2B4, ATP6V0A4, ATP6V0D2, ATP8B1, B3GALT1, B3GALT5, BAMBI, BCL6, BEX1, BEX5, BIN1, BMAL2, BMP4, BMPR2, BNIPL, BOC, BRINP1, BTG2, C1orf115, C1orf94, CA2, CA5B, CACNG4, CADM2, CALB1, CAMK2D, CAV1, CAVIN3, CCBE1, CCDC126, CCDC141, CCDC160, CCDC177, CCL26, CCNG2, CD55, CDCA7L, CDH1, CDH10, CEBPA, CHRDL1, CHRNA5, CHRNA9, CHST15, CIMAP3, CITED2, CLDN10, CLDN4, CLGN, CLIC5, CLU, CLYBL, CNMD, CNTN1, CNTN4, COL12A1, COL14A1, COL25A1, COL4A5, COL4A6, COL6A6, COLEC12, CPT1A, CRABP1, CRABP2, CRIM1, CRPPA, CRTC3, CRYGB, CSF2RA, CTSV, CXCL12, CXCL14, CXCL5, CYP11A1, CYP1B1, CYTL1, DAB1, DERA, DIAPH2, DIO3, DLC1, DLL1, DLX3, DLX5, DLX6, DMD, DNAI1, DNAJC15, DNMBP, DNMT3B, DOCK2, DOCK9, DOK4, DOK6, DPPA4, DPYSL2, DPYSL3, DSC2, DSP, DUSP16, ECSCR, EDN1, EFNA1, EFNB2, EGR1, EIF2AK4, ELAVL2, ELF1, ELF4, ELMO1, EMILIN2, ENPEP, EPAS1, EPB41L4A, EPHB1, ERRFI1, ETS2, ETV1, ETV4, EYA2, FAM124A, FAM184A, FAM20A, FAT4, FBN2, FERMT1, FEZF1, FGF16, FLRT3, FLT1, FMR1, FN1, FOS, FOXI1, FOXI3, FREM1, FREM2, FST, FUT8, FZD7, GABRA3, GABRP, GABRQ, GADD45A, GAP43, GAS7, GATA3, GATA6, GCLM, GDAP1, GDPD2, GFPT2, GJC3, GLB1L3, GLUD2, GNG3, GPR176, GPR3, GPR50, GPRC5A, GPRIN3, GREB1L, GRHL1, GRHL2, GRHL3, GRIA3, GSTM3, GSTO1, H1-1, HAND1, HAPLN1, HAS2, HERPUD1, HESX1, HEY1, HID1, HLA-DQB1, HLA-DRB1, HNMT, HOMER2, HOXA1, HOXB2, HPGD, HTR1D, HTR1E, ID1, ID2, ID3, ID4, IDO1, IFI16, IGFBP3, IGFBPL1, IGSF1, IGSF21, IKZF2, IL6, IL6ST, ISL1, ITGA6, ITM2A, JADE1, JADE3, JAKMIP2, JCAD, KALRN, KAT2B, KCNA4, KCND2, KCNJ13, KDM6B, KHDRBS3, KIAA1217, KIF1A, KIF5A, KIF5C, KIZ, KLF6, KLHL4, KLKB1, KRT18, KRT19, KRT23, KRT7, KRTAP21-1, LARGE2, LEF1, LHFPL6, LIN37, LMO7, LPAR3, LPAR4, LPGAT1, LRAT, LRCH1, LRCH2, LRIG1, LRP2, LRRC32, LYPD1, MAGI3, MAMDC2, MANBA, MANEA, MAP2K6, MAP3K8, MARK1, MBNL2, MED12, MED12L, MEIS1, MEIS2, MFAP3L, MFGE8, MGAT4C, MRAP2, MUCL1, MXRA8, MYCT1, MYOF, NALF2, NAV2, NBPF20, NEIL3, NELL2, NETO1, NFIL3, NFKBIA, NIBAN1, NID1, NMNAT2, NPNT, NPTX1, NRIP1, NRIP3, NRK, NRP1, NTS, NUAK2, OLFML3, OPHN1, OSBPL10, P2RY1, PAQR5, PCYT1B, PDZD4, PGM2L1, PHACTR2, PHC1, PI4KA, PIEZO2, PIM2, PIMREG, PIPOX, PKDCC, PKP2, PLA2G2A, PLAAT1, PLCE1, PLXNA2, POGLUT3, POLR3G, PPARG, PPM1L, PPP2R2B, PRDM1, PRDM14, PREX2, PRKCA, PRKCQ, PRKD1, PRLR, PROK2, PRSS12, PRTG, PSAT1, PSTPIP2, PTCHD1, PTGS2, PTPRM, PTPRZ1, PXDC1, RAB25, RAB31, RAMP2, RARB, RASGEF1B, RASGRF2, RASSF9, RBP7, RHOB, RHOBTB3, RIMKLA, RND3, RNF125, RNF157, RNF43, ROR1, RPRML, RREB1, RUBCNL, SACK1B, SAMHD1, SAT1, SCCPDH, SCG5, SCUBE3, SEMA3A, SEMA3C, SEMA3D, SEMA3E, SEMA6D, SEPTIN3, SERPINB9, SERTAD2, SESN3, SFMBT2, SFRP1, SFRP2, SGCG, SGK1, SGPP1, SH2D4A, SHB, SLC15A1, SLC16A4, SLC16A6, SLC24A2, SLC25A21, SLC2A3, SLC40A1, SLC44A2, SLC6A15, SLC7A2, SLC7A5, SLC7A8, SLC8A1, SLCO2A1, SLCO4C1, SLFN5, SMAD6, SMAGP, SMARCA2, SMPDL3B, SNAI2, SOX2, SPARCL1, SPATA31C1, SPIN4, SRSF12, ST3GAL1, ST6GAL2, ST8SIA3, STAMBPL1, STAP2, STC1, STK33, STOM, STX1B, SYDE2, SYT7, TACC1, TANC1, TANC2, TBC1D9, TBX3, TCEAL2, TCF7L1, TCIM, TEAD3, TEK, TERF1, TET2, TEX15, TFAP2A, TFAP2C, THBS2, THY1, TIMP4, TLCD2, TMC5, TMEM132B, TMEM154, TMEM54, TMEM63A, TMPRSS13, TMT1A, TNFSF15, TNS3, TOX, TOX3, TP53INP1, TPTE2, TRIM21, TRIM38, TRIM55, TRIML2, TRPC4, TSPAN2, TTC29, TTC39C, TTC7B, TUBB4A, UBE2J1, UNC13A, UNC5D, UPK2, USP43, USP44, VAMP7, VAMP8, VGLL1, VIT, VTCN1, WDR35, WDR44, WLS, WNT8A, XAGE2, YPEL2, ZBTB10, ZDHHC22, ZFHX3, ZFP36, ZIC2, ZIC5, ZNF436, ZNF483, ZNF552, ZNF649, ZNF703, ZNF732, ZNF750, ZNF823, ZNF878

Column: pnas.1708341114.sd01.xlsx-04-symbol
Caption: the APA+, APA−, and SSEA-5+ cell populations using Affymetrix oligonucleotide microarrays (Fig. S2B and **Dataset S1**)
Genes (21): A2ML1, BCKDHB, C1orf21, C3orf52, COL14A1, DUSP6, GJA5, GLDN, GLIS3, MAML2, MAP1LC3C, MET, NPBWR1, PRKCA, PROCR, RFX3, SAMD4A, SFRP1, SLC16A10, TMT1A, UPP1

Column: pnas.1708341114.sd01.xlsx-05-symbol
Caption: the APA+, APA−, and SSEA-5+ cell populations using Affymetrix oligonucleotide microarrays (Fig. S2B and **Dataset S1**)
Genes (23): AMER2, ANGPT1, APLNR, BIN1, CCDC160, CD55, CXCL12, DNAI1, GATA6, HLA-DQB1, HOXA1, ID3, IFI16, MUCL1, NAV2, NTS, PRDM1, PTGS2, SGK1, SLCO4C1, SRSF12, TTC29, WNT8A

Column: pnas.1708341114.sd01.xlsx-06-symbol
Caption: the APA+, APA−, and SSEA-5+ cell populations using Affymetrix oligonucleotide microarrays (Fig. S2B and **Dataset S1**)
Genes (358): AADAT, ABCD3, ACSF2, ACSS2, ADAM12, ADAM28, ADAM9, ADAMTS3, ADAMTS6, ADAMTSL4, ADGRL2, AIF1L, AKT3, AKTIP, ALAD, ANKRD1, ANO6, AP1S1, ARF6, ARFGEF2, ARHGAP32, ARID3A, ARID5B, ARL15, ARSD, ARSG, ASAP1, ASXL1, ATG7, ATP11B, ATP6V1H, ATP7B, B4GALT6, BACE1, BAG3, BARX2, BHLHE40, BMF, C2orf92, CAB39L, CALCOCO1, CAMK1G, CAMK2N1, CAPN2, CBLB, CCDC122, CCDC186, CCDC191, CCDC69, CCNDBP1, CCSER1, CD274, CD47, CD99, CDC50A, CDH11, CGN, CHD3, CHST1, CILK1, CLCN5, CLIP1, CLN3, CLN5, CLSTN2, COG6, COMMD8, CREB3L2, CREBRF, CREG1, CRYBA1, CRYL1, CSAD, CTSO, CTTNBP2, DACT1, DAG1, DBI, DENND4A, DIP2B, DLGAP4, DNAH11, DNAJC1, DNMT3L, EDEM2, EFHD1, ELF2, ENPP6, EPHB3, EPSTI1, ERMP1, ERP27, ERV3-1, ESYT2, EYA1, F11R, FAM110B, FAM43A, FANK1, FAXDC2, FBLN1, FBXO8, FCHO2, FDX1, FER, FFAR4, FGF10, FIGN, FOXJ2, FOXO4, FRMD4B, FRRS1, FURIN, FUT4, FZD6, GADD45B, GALNT11, GALNT6, GALT, GAREM1, GAS1, GATA2, GJD2, GM2A, GPR39, GPR87, GRAMD2B, GSTA4, GSTK1, GUCY1A1, HCAR2, HDHD3, HDIP1, HGSNAT, HIC2, HIPK3, HLA-DRB3, HLA-DRB4, HOXB3, HOXC13, HSD17B14, HSPB1, HSPB8, HUNK, HYCC2, IGDCC3, IL17RC, IL17RE, INHA, IRF2BP2, ITFG1, ITGA9, ITGAV, ITPRID2, ITSN2, IVNS1ABP, KANK1, KCNK12, KCTD18, KDM7A, KIAA0040, KIFAP3, KLF8, KLHL24, KRT222, KRT80, LAMP2, LIFR, LMBRD2, LRATD2, LRP1, LRP2BP, LRRC1, LRRC63, LRRN1, LY6E, LYN, MAB21L3, MAFB, MAGED1, MAN1A1, MAP3K1, MBNL3, MED13L, MERTK, MESD, METRNL, MINAR1, MMP24OS, MMP28, MOSPD1, MOSPD2, MPP1, MSH6, MTMR10, MUC15, MYADM, MYO5B, MYOCD, NBEAL1, NCOA3, NDRG1, NDRG2, NF1, NHERF1, NHSL1, NINL, NNT, NTF4, NUDT4, OPN3, OSBPL9, OSTF1, P2RY13, P2RY2, P3H2, PALS1, PARD6B, PARP8, PATJ, PDE10A, PEF1, PIK3R1, PLEKHA6, PLEKHF2, PLOD2, PLPP1, PLXDC2, POSTN, PPARGC1A, PPFIBP2, PPP3CC, PRKX, PTCH1, PTGIS, PXN, PYGO1, QPRT, RAB11FIP1, RAP2C, RARRES2, RASSF10, RBMS1, RCOR1, RELL1, REV3L, RGL2, RHOBTB2, RNF149, RNF217, RNFT1, RPS6KA3, RTN2, RYBP, RYR2, S100A10, SAP30L, SATB1, SC5D, SCPEP1, SECISBP2L, SELENOP, SEMA6A, SETD7, SGK2, SH3KBP1, SIRAL2, SKAP2, SLC1A3, SLC35D1, SLC35D2, SLC39A11, SLC3A2, SLC4A8, SLC5A6, SLC60A2, SLC7A4, SLIT3, SLK, SMPD1, SMPDL3A, SMYD2, SNX13, SNX2, SNX25, SOWAHB, SOWAHC, SOX9, SPINT1, SPINT2, SPMIP4, SPNS2, SPOPL, SPPL2A, SPSB4, STARD4, STAT6, STEAP4, SVIL, TAGLN2, TBC1D1, TCF4, TCF7L2, TEAD1, TESK2, TFAP2B, TGM1, THSD7A, TLE3, TLE4, TMCC3, TMEM139, TMEM171, TMEM229A, TMEM87B, TMPRSS11E, TNC, TNFAIP3, TNFRSF19, TOM1L2, TP53BP2, TPD52L1, TPM1, TRIM17, TRPM4, TRPV6, TSC22D2, TSPAN14, TTLL7, TUFT1, TUT7, TXNIP, UBALD2, UBL3, UFL1, UNC13C, USP25, VAMP5, VMAC, VSIG2, WASL, WBP1L, WIPI1, WWC3, WWTR1, XRN1, YAP1, YPEL5, ZC3H12C, ZCCHC2, ZFP36L1, ZNF117, ZNF124, ZNF440, ZNF518B, ZNF611, ZNF800, ZNF83

Column: pnas.1708341114.sd01.xlsx-07-symbol
Caption: the APA+, APA−, and SSEA-5+ cell populations using Affymetrix oligonucleotide microarrays (Fig. S2B and **Dataset S1**)
Genes (176): ACSL1, ADCY10, ADGRG6, ADHFE1, ADRA1B, ANKMY2, ANKS1A, ANXA4, ARHGAP28, ARHGAP31, ARHGAP6, ART5, ATP1A4, ATP6V1C2, B4GALT1, BCL2, BCL2L11, BNC1, BTK, BZW2, C1orf105, CAPN6, CASQ1, CCKBR, CCR7, CDH20, CDON, CHN2, CLDN1, CLMP, CPEB4, CRH, CSF1R, CTSL, CYRIA, CYSLTR2, DCAF6, DENND4C, DNAJC6, DOK5, DOP1B, DTX4, DUSP5, EDNRB, EGFR, EHBP1, ENC1, ENDOD1, ENG, ENTPD4, EPB41L3, EXPH5, FAM76A, FEZ1, FNIP2, FYB1, GAB2, GCM1, GEM, GLA, GPR78, HERC1, HLA-DRB5, HMOX1, HSD17B11, IFI6, IGFBP7, IGSF3, IL1R1, IRS1, JUN, JUP, KANK4, KCTD12, KIF16B, KLK6, KRT16, LAMA1, LAMB1, LCP1, LGALS3, LIMA1, LMBRD1, LPCAT2, LUM, LURAP1L, LY6K, LYPD6, LYPD6B, MACIR, MAP2, MCHR1, MFAP5, MID1, MORC4, MPC2, MPZL1, MTARC2, MTSS2, MTUS2, MXRA5, NABP1, NAV1, NET1, NR2F2, NUAK1, OPTN, P2RY6, PALLD, PAPPA2, PAQR8, PARVA, PCLO, PCNX4, PDK4, PDZD2, PEG10, PGCKA1, PIP4K2A, PLIN2, PLPP3, PMP22, PRICKLE2, PRKCH, PRRG4, PTN, PTS, RADX, RAPGEF1, RASGRP1, RBP4, RGL1, RGS16, RIN2, RIPOR2, RNF152, RTL5, SBSPON, SDK1, SEPTIN8, SERINC5, SETBP1, SH3BP5, SHD, SLC11A2, SLC12A2, SLC13A4, SLC22A23, SLC22A5, SLC2A1, SMPX, SOCS3, STON2, STS, SUCO, SVEP1, TFPI, TGFB2, THRB, TINAGL1, TMEM150C, TMEM51, TMOD2, TMTC2, TNFAIP8, TP63, TRIL, TRPM7, TSPAN13, UBASH3B, UNC5C, VIPR1, VIPR2, WIPF1, WNT4, ZMAT4

Column: pnas.1708341114.sd01.xlsx-08-symbol
Caption: the APA+, APA−, and SSEA-5+ cell populations using Affymetrix oligonucleotide microarrays (Fig. S2B and **Dataset S1**)
Genes (211): ACADL, ADAMTS19, ADGRG1, AJAP1, ALCAM, AMOTL1, ANXA3, ANXA9, ARHGAP10, ARHGAP18, ARRDC3, ATP10D, ATP12A, ATP2B4, ATP6V0A4, ATP6V0D2, ATP8B1, BAMBI, BMP4, BMPR2, BNIPL, BTG2, CACNG4, CAMK2D, CCDC126, CDH1, CEBPA, CHST15, CIMAP3, CITED2, CLDN10, CLDN4, CLIC5, COL4A5, COL4A6, COL6A6, COLEC12, CRABP2, CRIM1, CRPPA, CRTC3, CTSV, CXCL14, CYP11A1, CYP1B1, DERA, DIAPH2, DLC1, DLL1, DLX3, DLX5, DLX6, DMD, DNAJC15, DNMBP, DOCK9, DOK6, DSC2, DSP, EDN1, EFNA1, EFNB2, EGR1, ELF1, EPB41L4A, EPHB1, ERRFI1, EYA2, FAM184A, FAM20A, FBN2, FLRT3, FMR1, FN1, FOS, FOXI3, FREM1, FREM2, FUT8, GADD45A, GAS7, GATA3, GLUD2, GPR50, GPRC5A, GPRIN3, GREB1L, GRHL2, GRHL3, GSTO1, HAPLN1, HAS2, HID1, HLA-DRB1, HNMT, HPGD, ID1, ID2, ID4, IGFBPL1, IKZF2, IL6, IL6ST, ISL1, JCAD, KCNA4, KCNJ13, KDM6B, KHDRBS3, KLF6, KRT18, KRT19, KRT23, KRT7, LEF1, LIN37, LPGAT1, LRCH1, LRP2, LYPD1, MAGI3, MANEA, MAP3K8, MED12, MED12L, MEIS2, MXRA8, MYCT1, NBPF20, NFKBIA, NMNAT2, NRIP1, NUAK2, OLFML3, PI4KA, PIEZO2, PKDCC, PKP2, PLCE1, PLXNA2, POGLUT3, PPARG, PPM1L, PRKD1, PRTG, PTCHD1, RAB25, RARB, RASGEF1B, RASSF9, RHOB, RHOBTB3, RNF43, RREB1, RUBCNL, SAT1, SEMA3D, SEMA3E, SEMA6D, SERPINB9, SERTAD2, SFMBT2, SGCG, SH2D4A, SHB, SLC2A3, SLC44A2, SLC7A5, SLC7A8, SLFN5, SMAD6, SMAGP, SNAI2, SPIN4, ST3GAL1, STAP2, STOM, SYDE2, SYT7, TEAD3, TET2, TFAP2A, TFAP2C, TLCD2, TMC5, TMEM154, TMEM54, TMPRSS13, TNFSF15, TNS3, TP53INP1, TPTE2, TRIM21, TRIM38, TRIML2, TTC7B, UBE2J1, UPK2, USP43, VAMP8, VIT, WLS, YPEL2, ZBTB10, ZFHX3, ZFP36, ZNF436, ZNF552, ZNF703, ZNF750, ZNF823

Column: pnas.1708341114.sd01.xlsx-09-symbol
Caption: the APA+, APA−, and SSEA-5+ cell populations using Affymetrix oligonucleotide microarrays (Fig. S2B and **Dataset S1**)
Genes (92): ABCG2, ACKR3, ACP3, ADAMTS18, ADAMTS9, AFAP1L2, AHNAK, AMOT, ARHGAP24, ARHGAP29, ARL4C, ATP2B1, BCL6, BOC, C1orf115, CA2, CA5B, CCBE1, CCNG2, CDH10, CNTN4, COL25A1, CSF2RA, DIO3, DOK4, ELF4, ELMO1, EMILIN2, ENPEP, EPAS1, FOXI1, FST, GABRP, GCLM, GRHL1, GSTM3, HAND1, HERPUD1, HEY1, HOXB2, HTR1E, IGFBP3, JADE3, KALRN, KAT2B, KIAA1217, KRTAP21-1, LHFPL6, LRRC32, MANBA, MARK1, MBNL2, MEIS1, MFAP3L, MYOF, NFIL3, NPNT, NRK, NRP1, OPHN1, PLA2G2A, PRLR, PRSS12, PSTPIP2, PTPRM, PXDC1, RAB31, SACK1B, SCUBE3, SEMA3C, SESN3, SGPP1, SLC15A1, SLC16A4, SLC16A6, SLC40A1, SLC7A2, SLC8A1, SLCO2A1, SMARCA2, SPARCL1, TACC1, TANC1, TANC2, TBC1D9, TBX3, TCIM, TRIM55, VAMP7, VGLL1, VTCN1, XAGE2

Column: pnas.1708341114.sd01.xlsx-10-symbol
Caption: the APA+, APA−, and SSEA-5+ cell populations using Affymetrix oligonucleotide microarrays (Fig. S2B and **Dataset S1**)
Genes (12): CDH6, DSEL, EEIG2, EFNA5, EOMES, GATA6, PGM1, PRDM1, SLC35F1, SLCO4C1, SMIM10L2A, WNT8A

Column: pnas.1708341114.sd01.xlsx-11-symbol
Caption: the APA+, APA−, and SSEA-5+ cell populations using Affymetrix oligonucleotide microarrays (Fig. S2B and **Dataset S1**)
Genes (14): CHRNA9, COL14A1, LRCH2, NIBAN1, OSBPL10, PHACTR2, PRKCA, RASGRF2, RIMKLA, SFRP1, SPATA31C1, STAMBPL1, TMEM63A, TMT1A

Column: pnas.1708341114.sd01.xlsx-12-symbol
Caption: the APA+, APA−, and SSEA-5+ cell populations using Affymetrix oligonucleotide microarrays (Fig. S2B and **Dataset S1**)
Genes (345): ACADSB, ACBD7, ACTA1, ACTN3, ADAT2, ADCY1, ADCY2, ADCYAP1R1, ADGRL1, AGMAT, AGPAT5, AK4, ALDOC, ALPL, ANK2, ANKRD13B, APOO, ARAP3, ARFGEF3, ARHGAP42, ARHGEF6, ARK2C, ARMH4, ARRB2, ARSL, ATCAY, ATP1A2, ATP8A1, ATP8A2, BCAT1, BCOR, BEND3, BLVRA, BRIP1, BUB1, C4orf51, CABYR, CAD, CAMK1D, CAMKV, CCDC112, CCDC136, CCDC138, CCDC152, CCDC88A, CCND1, CD109, CD320, CDC25A, CDC6, CDC7, CDCA7, CEBPZ, CECR2, CELF2, CENPU, CER1, CHAC2, CHAF1A, CHEK2, CHST4, CLSPN, CNKSR2, COQ3, CPNE7, CPXM1, CR2, CYB561D2, CYFIP2, CYP2S1, CYP2U1, CYYR1, DDAH1, DDB2, DEPDC1B, DHX33, DIRAS1, DLGAP5, DNAJB5, DOCK11, DSCC1, DTD1, DTL, EBF2, EBPL, EIF4E3, EIF4EBP1, EMP3, ENPP2, ETV5, EXO1, EXOSC5, FAM111B, FAM171B, FAM216A, FAM229B, FANCL, FAXC, FGD4, FGF19, FGFBP3, FLVCR1, FNDC10, FOXB1, FOXD3, FOXD4L6, FRMD5, GALNT3, GALR2, GARIN1B, GART, GINS1, GINS2, GLI1, GLI2, GLT8D2, GMNN, GNAL, GNG4, GNPNAT1, GNPTAB, GPC4, GPM6B, GPR27, GPR63, GPRASP3, GRB14, H2AC14, H2BC14, H3C13, H4C4, HACD1, HAPLN3, HBQ1, HES3, HHLA1, HIP1, HLTF, HNRNPU, HPRT1, HS3ST5, HSD11B2, HYCC1, IFITM2, IGSF8, ITPRID1, JAM3, JARID2, JMJD1C, JPH1, KAT6B, KIF11, KIF15, KIF21A, KLHL3, KNOP1, LCK, LEFTY1, LIN7A, LIX1L, LNP1, LOXL3, LRRC2, LRRC34, LYAR, MACF1, MAD2L1, MAGI2, MAP7D3, MAPRE2, MCM4, MCM6, MDN1, MEGF10, MFSD2A, MLKL, MME, MNS1, MT1G, MTHFD1, MTHFD2, MYB, MYBBP1A, MYEF2, MYO1E, NANOGP8, NBEA, NCAPG2, NCAPH, NDC80, NDUFAF2, NEFL, NKAIN1, NLN, NMRK2, NOC3L, NOL11, NOLC1, NPM3, NPY1R, NQO2, NRXN1, NTHL1, NUDT10, NUDT15, NUDT6, NUP35, NXPE3, OIP5, OLFM1, OLFM2, ORC1, PAK1, PAK1IP1, PCNA, PCNX2, PDE6G, PDK3, PDLIM3, PF4, PGAM2, PIAS3, PLA2G7, PLCB4, PLEKHH2, PLPP2, POLR3K, PPAT, PPIL1, PPM1E, PPP1R1A, PPP4R4, PRELID3A, PRICKLE1, PRIM1, PRPS1, PRR36, PTBP2, PTPRG, PTPRS, PURG, PUS7, PVALB, QRFPR, RAB38, RAB39A, RABGAP1L, RAD54L, RAPGEF5, RBBP8, RBP1, RCC2, RCL1, RCOR2, RECK, RFLNB, RGS10, RND2, RNF138, RPF2, RPL22L1, RPP25, RPS18, RRAGD, RRAS2, RRP15, RRP1B, RTKN2, RUVBL1, SACS, SASH1, SCML2, SCN8A, SDC1, SEMA6B, SERPINF1, SGCB, SHFL, SIRT1, SKA3, SLC18A2, SLC1A5, SLC43A1, SLC47A1, SLC7A1, SLCO3A1, SLF1, SMIM3, SNTB1, SNTG2, SORBS2, SP4, SPC25, SPRY1, SRPX, STEAP2, STXBP1, SYN3, SYT14, SYT2, TACC2, TARS1, TBC1D4, TCEAL7, TCF15, TESC, THBS4, THEMIS2, TICRR, TM4SF18, TMEM131L, TMEM132D, TMEM158, TMEM45A, TMEM98, TMT1B, TNMD, TNRC6A, TP53, TRIM2, TRIM22, TRIP13, TTF2, TXLNG, UBE2L6, UBE2S, UCHL1, UTP20, VCAN, VENTX, VIM, VRTN, WASF3, WDHD1, WNK2, WNK3, YARS1, ZBTB3, ZNF280B, ZNF398, ZNF589, ZNF730, ZNF770, ZSCAN10, ZYG11A
